Gene lists read by software from the paper's tables and supplementary files (Rummagene). Names were converted to human gene symbols, whatever the organism studied; row order is not kept.

Genes (10): F9, F3, F2, F11, F7, F8, ATP5PF, F12, F5, F10
Column: pharmaceutics-17-00569.nxml-Table_2-Formulation

Paper: PMC12115198
